Paper: PMC8142504
Source: Rummagene, which extracts columns of genes from supplementary tables. Genes are given as human symbols even where the study used another organism, and not in the table's order.

Column: 12967_2021_2894_MOESM2_ESM.xlsx-Table-S2-Table-S2_The_list_of_immune-related_genes_IRGs
Caption: study. The SCCH and TCGA cohort included both RNA-seq data (n = 36 and **2**)  Additional file 2. Table S1. Baseline clinical features for the cervical SCC patients in the training set and validationset. Table S2. The list of immune-related genes (IRGs). Table S3. The enriched 21 Kyoto Encyclopedia of Genes and Genomes (KEGG) pathwaysbetween sub1 and sub2. Table S4. The enriched 138 Gene Ontology (GO) biological pathways between sub1 and sub2. Table S5. The mutation frequencies of 45 driver genes of cervical SCC between sub1 and sub2. Table S6. 83 mRNAs significantly related to OS used to construct the random forest classifier. Table S7. 23-mRNA signature related to cervical SCC subtypes
Genes (1361): A2M, ABCC4, ACKR1, ACKR3, ACO1, ACTA1, ACTG1, ACVR1B, ACVR1C, ACVR2A, ACVR2B, ACVRL1, ADA2, ADAR, ADCYAP1R1, ADIPOQ, ADIPOR1, ADIPOR2, ADM, ADM2, ADRB1, ADRB2, ADRM1, AEN, AGER, AGRP, AGT, AGTR1, AGTR2, AHNAK, AIMP1, AKT1, AKT2, AKT3, ALB, AMBN, AMELX, AMH, AMHR2, ANGPT1, ANGPT4, ANGPTL1, ANGPTL2, ANGPTL3, ANGPTL4, ANGPTL5, ANGPTL6, ANGPTL7, ANOS1, ANXA6, AP3B1, APLN, APLNR, APOBEC3A, APOBEC3C, APOBEC3F, APOBEC3G, APOBEC3H, APOD, APOH, APOM, AQP9, AR, ARAF, AREG, ARG2, ARRB1, ARTN, AVP, AVPR1A, AVPR1B, AVPR2, AZGP1, AZU1, B2M, BACH2, BCL10, BCL3, BDNF, BECN1, BID, BIRC5, BLNK, BMP1, BMP10, BMP15, BMP2, BMP3, BMP4, BMP5, BMP6, BMP7, BMP8A, BMP8B, BMPR1A, BMPR1B, BMPR2, BPHL, BPI, BPIFA1, BPIFA2, BPIFA3, BPIFB1, BPIFB2, BPIFB3, BPIFB4, BPIFB6, BPIFC, BRAF, BRD8, BST2, BTC, BTK, C3, C3AR1, C5, C5AR1, C5AR2, C8G, CACYBP, CALCA, CALCB, CALCR, CALCRL, CALR, CAMP, CANX, CARD11, CASP3, CAT, CBL, CBLB, CBLC, CCK, CCL1, CCL11, CCL13, CCL14, CCL15, CCL16, CCL17, CCL18, CCL19, CCL2, CCL20, CCL21, CCL22, CCL23, CCL24, CCL25, CCL26, CCL27, CCL28, CCL3, CCL3L1, CCL3L3, CCL4, CCL4L1, CCL4L2, CCL5, CCL7, CCL8, CCN1, CCN2, CCR1, CCR10, CCR3, CCR4, CCR5, CCR6, CCR7, CCR8, CCR9, CCRL2, CD14, CD19, CD1A, CD1B, CD1C, CD1D, CD1E, CD209, CD22, CD244, CD247, CD28, CD320, CD3D, CD3E, CD3G, CD4, CD40, CD40LG, CD48, CD70, CD72, CD74, CD79A, CD79B, CD81, CD86, CD8A, CD8B, CDC42, CDH1, CDK4, CDNF, CELA1, CER1, CETP, CGA, CGB1, CGB2, CGB5, CGB7, CGB8, CHGA, CHGB, CHIT1, CHP2, CHUK, CIITA, CKLF, CLCF1, CLDN4, CLEC11A, CLEC4M, CMA1, CMKLR1, CMTM1, CMTM2, CMTM3, CMTM4, CMTM5, CMTM6, CMTM7, CMTM8, CNTF, CNTFR, COLEC10, COLEC12, CORT, CR2, CRABP1, CRABP2, CREB1, CRH, CRHR1, CRHR2, CRIM1, CRIPTO, CRIPTO3, CRLF1, CRLF2, CRLF3, CRP, CSF1, CSF1R, CSF2, CSF2RA, CSF2RB, CSF3, CSF3R, CSH1, CSH2, CSHL1, CSK, CSPG5, CSRP1, CST4, CTF1, CTLA4, CTSB, CTSE, CTSG, CTSL, CTSS, CX3CL1, CX3CR1, CXCL1, CXCL10, CXCL11, CXCL12, CXCL13, CXCL14, CXCL16, CXCL17, CXCL2, CXCL3, CXCL5, CXCL6, CXCL8, CXCL9, CXCR2, CXCR3, CXCR4, CXCR5, CXCR6, CYBB, CYLD, CYSLTR1, CYSLTR2, DAXX, DCD, DCK, DDX17, DEFA1, DEFA3, DEFA4, DEFA5, DEFA6, DEFB1, DEFB103A, DEFB103B, DEFB104A, DEFB104B, DEFB105A, DEFB105B, DEFB106A, DEFB106B, DEFB107A, DEFB107B, DEFB108B, DEFB110, DEFB112, DEFB113, DEFB114, DEFB115, DEFB116, DEFB118, DEFB119, DEFB121, DEFB123, DEFB124, DEFB125, DEFB126, DEFB127, DEFB128, DEFB129, DEFB130A, DEFB131A, DEFB132, DEFB134, DEFB136, DEFB4B, DES, DHX58, DKK1, DLL4, DMBT1, DUOX1, DUOX2, EBI3, ECD, ECPAS, EDN1, EDN2, EDN3, EDNRA, EDNRB, EED, EGF, EGFR, EIF2AK2, ELANE, ELAVL1, ELN, ENG, EPGN, EPO, EPOR, EPPIN, ERAP1, ERAP2, EREG, ESM1, ESR1, ESR2, ESRRA, ESRRB, ESRRG, F2R, F2RL1, FABP12, FABP2, FABP3, FABP4, FABP5, FABP6, FABP7, FABP9, FAM3B, FAM3C, FAM3D, FAS, FASLG, FCER1G, FCGR2B, FCGR3A, FCGR3B, FCGRT, FCN2, FGA, FGF1, FGF10, FGF11, FGF12, FGF13, FGF14, FGF16, FGF17, FGF18, FGF19, FGF2, FGF20, FGF21, FGF22, FGF23, FGF3, FGF4, FGF5, FGF6, FGF7, FGF8, FGF9, FGFR1, FGFR2, FGFR3, FGFR4, FGFRL1, FGR, FIGNL2, FLT1, FLT3, FLT3LG, FLT4, FOS, FPR1, FPR2, FSHB, FSHR, FURIN, FYN, GAL, GALP, GALR2, GALR3, GAST, GBP2, GCG, GCGR, GDF1, GDF10, GDF11, GDF15, GDF2, GDF3, GDF5, GDF6, GDF7, GDF9, GDNF, GFAP, GH1, GH2, GHR, GHRH, GHRHR, GHRL, GHSR, GIP, GIPR, GKN1, GLP1R, GLP2R, GMFB, GMFG, GNAI1, GNLY, GNRH1, GNRH2, GNRHR, GPER1, GPHA2, GPHB5, GPI, GPR17, GPR32, GPR33, GRAP2, GRB2, GREM1, GREM2, GRK2, GRN, GRP, GSK3B, GUCA2A, GZMB, HAMP, HBEGF, HCK, HCST, HDAC1, HDGF, HDGFL3, HFE, HGF, HJV, HLA-A, HLA-B, HLA-C, HLA-DMA, HLA-DMB, HLA-DOA, HLA-DOB, HLA-DPA1, HLA-DPB1, HLA-DQA1, HLA-DQA2, HLA-DQB1, HLA-DRA, HLA-DRB1, HLA-DRB3, HLA-DRB4, HLA-DRB5, HLA-E, HLA-F, HLA-G, HMGB1, HMOX1, HNF4A, HNF4G, HRAS, HRG, HSP90AA1, HSP90AB1, HSPA1A, HSPA1B, HSPA1L, HSPA2, HSPA4, HSPA5, HSPA6, HSPA8, HTN1, HTN3, HTR1A, HTR3A, HTR3B, HTR3C, HTR3D, HTR3E, IAPP, ICAM1, ICAM2, ICOS, IDO1, IFI30, IFIH1, IFITM1, IFNA1, IFNA10, IFNA13, IFNA14, IFNA16, IFNA17, IFNA2, IFNA21, IFNA4, IFNA5, IFNA6, IFNA7, IFNA8, IFNAR1, IFNAR2, IFNB1, IFNE, IFNG, IFNGR1, IFNGR2, IFNK, IFNL1, IFNL2, IFNL3, IFNLR1, IFNW1, IGF1, IGF1R, IGF2, IGF2R, IGH, IGK, IGL, IKBKB, IKBKE, IKBKG, IL10, IL10RA, IL10RB, IL11, IL11RA, IL12A, IL12B, IL12RB1, IL12RB2, IL13, IL13RA1, IL13RA2, IL15, IL15RA, IL16, IL17A, IL17B, IL17C, IL17D, IL17F, IL17RA, IL17RB, IL17RC, IL17RD, IL17RE, IL18, IL18R1, IL18RAP, IL19, IL1A, IL1B, IL1R1, IL1R2, IL1RAP, IL1RN, IL2, IL20, IL20RA, IL20RB, IL21, IL21R, IL22, IL22RA1, IL22RA2, IL23A, IL23R, IL24, IL25, IL26, IL27, IL27RA, IL2RA, IL2RB, IL2RG, IL3, IL31, IL31RA, IL32, IL33, IL33R, IL34, IL36A, IL36B, IL36G, IL36R, IL36RN, IL37, IL38, IL3RA, IL4, IL4R, IL5, IL5RA, IL6, IL6R, IL6ST, IL7, IL7R, IL9, IL9R, ILK, INHA, INHBA, INHBB, INHBC, INHBE, INPP5D, INS, INS-IGF2, INSL3, INSL4, INSL5, INSL6, INSR, IREB2, IRF1, IRF3, IRF5, IRF7, IRF9, ISG15, ISG20, ISG20L2, ITGAL, ITGAV, ITGB2, ITK, JAG1, JAG2, JAK1, JAK2, JUN, JUND, KCNH2, KDR, KIR2DL1, KIR2DL2, KIR2DL3, KIR2DL4, KIR2DL5A, KIR2DS1, KIR2DS3, KIR2DS4, KIR2DS5, KIR3DL1, KIR3DL2, KIR3DL3, KITLG, KL, KLKB1, KLRC1, KLRC2, KLRC3, KLRC4, KLRD1, KLRK1, KNG1, KRAS, LACRT, LALBA, LANCL1, LAT, LBP, LCK, LCN1, LCN10, LCN12, LCN15, LCN2, LCN6, LCN8, LCN9, LCNL1, LCP2, LEAP2, LECT2, LEFTY1, LEFTY2, LEP, LEPR, LGMN, LGR4, LGR5, LGR6, LHB, LHCGR, LIF, LIFR, LILRB3, LIMS1, LMBR1, LMBR1L, LOC102724971, LOC105379528, LPA, LRP1, LRSAM1, LTA, LTB, LTB4R, LTB4R2, LTBP1, LTBP2, LTBP3, LTBP4, LTBR, LTF, LYN, LYZ, MALT1, MANF, MAP2K1, MAP2K2, MAP3K14, MAP3K8, MAPK1, MAPK14, MAPK3, MAPK8, MAPT, MARCO, MASP1, MASP2, MAVS, MBL2, MC1R, MC2R, MC3R, MC4R, MCHR1, MCHR2, MDK, MET, MIA, MICA, MICB, MIF, MLN, MLNR, MMP12, MMP9, MPL, MPO, MR1, MSR1, MSTN, MTNR1A, MTNR1B, MUC4, MUC5AC, MX1, MX2, MYDGF, NAMPT, NCK1, NCK2, NCOR2, NCR1, NCR2, NCR3, NDP, NDRG1, NEDD4, NENF, NEO1, NFAT5, NFATC1, NFATC2, NFATC3, NFATC4, NFKB1, NFKBIA, NFKBIB, NFKBIE, NFKBIZ, NFYA, NFYB, NFYC, NGF, NGFR, NLRX1, NMB, NMBR, NOD1, NOD2, NODAL, NOS1, NOS2, NOX1, NOX3, NOX4, NOX5, NPFF, NPPA, NPPB, NPPC, NPR1, NPR3, NPY, NR0B1, NR0B2, NR1D1, NR1D2, NR1H2, NR1H3, NR1H4, NR1I2, NR1I3, NR2C1, NR2C2, NR2E1, NR2E3, NR2F1, NR2F2, NR2F6, NR3C1, NR3C2, NR4A1, NR4A2, NR4A3, NR5A1, NR5A2, NR6A1, NRAS, NRG1, NRG2, NRG3, NRG4, NRP1, NRP2, NRTN, NTF3, NTF4, NTS, NUDT6, OAS1, OASL, OBP2A, OBP2B, OGFR, OGN, OLR1, OPRD1, OPRK1, OPRL1, OPRM1, ORM1, ORM2, OSGIN1, OSM, OSMR, OSTN, OXT, OXTR, PAEP, PAK1, PAK2, PAK3, PAK4, PAK5, PAK6, PCSK1, PCSK2, PDCD1, PDF, PDGFA, PDGFB, PDGFC, PDGFD, PDGFRA, PDGFRB, PDGFRL, PDIA2, PDIA3, PDK1, PDYN, PENK, PF4, PF4V1, PGC, PGF, PGLYRP1, PGLYRP2, PGLYRP3, PGLYRP4, PGR, PGRMC2, PI15, PI3, PIK3CA, PIK3CB, PIK3CD, PIK3CG, PIK3R1, PIK3R2, PIK3R3, PIK3R5, PLA2G2A, PLAAT4, PLAU, PLAUR, PLCG1, PLCG2, PLSCR1, PLTP, PLXNA1, PLXNA2, PLXNA3, PLXNA4, PLXNB1, PLXNB2, PLXNB3, PLXNC1, PLXND1, PMCH, PML, PMP2, PNOC, POMC, PPARA, PPARD, PPARG, PPBP, PPIA, PPP3CA, PPP3CB, PPP3CC, PPP3R1, PPP3R2, PPP4C, PPY, PRDX1, PRDX2, PRF1, PRKCA, PRKCB, PRKCG, PRKCQ, PRL, PRLH, PRLHR, PRLR, PROC, PROCR, PROK1, PROK2, PRTN3, PSMB8, PSMC1, PSMC2, PSMC3, PSMC4, PSMC5, PSMC6, PSMD1, PSMD10, PSMD11, PSMD13, PSMD14, PSMD2, PSMD3, PSMD4, PSMD5, PSMD6, PSMD7, PSMD8, PSME1, PSME2, PSME3, PSPN, PTAFR, PTGDR, PTGDR2, PTGDS, PTGER1, PTGER2, PTGER3, PTGER4, PTGFR, PTGS2, PTH, PTH1R, PTH2, PTH2R, PTHLH, PTK2, PTK2B, PTN, PTPN11, PTPN6, PTPRC, PTX3, PYY, QRFP, R3HDML, RABEP1, RABEP2, RAC1, RAC2, RAC3, RAET1E, RAET1G, RAET1L, RAF1, RARA, RARB, RARG, RASGRP1, RASGRP3, RBP1, RBP2, RBP4, RBP5, RBP7, REG1A, REG3G, RELA, RELB, RETN, RETNLB, RFX5, RFXANK, RFXAP, RHOA, RIGI, RLN1, RLN2, RLN3, RNASE2, RNASE3, RNASE7, RNASEL, ROBO1, ROBO2, ROBO3, RORA, RORB, RORC, RSAD2, RXFP1, RXFP2, RXFP3, RXRA, RXRB, RXRG, S100A1, S100A10, S100A11, S100A12, S100A13, S100A14, S100A16, S100A2, S100A3, S100A5, S100A6, S100A7, S100A7A, S100A8, S100A9, S100B, S100G, S100P, S100Z, S1PR1, S1PR2, SAA1, SAA2, SBDS, SCG2, SCGB3A1, SCT, SCTR, SDC1, SDC2, SDC3, SDC4, SECTM1, SEMA3A, SEMA3B, SEMA3C, SEMA3D, SEMA3E, SEMA3F, SEMA3G, SEMA4A, SEMA4B, SEMA4C, SEMA4D, SEMA4F, SEMA4G, SEMA5A, SEMA5B, SEMA6A, SEMA6B, SEMA6C, SEMA6D, SEMA7A, SEMG1, SEMG2, SERPINA3, SERPIND1, SFTPA1, SFTPA2, SFTPD, SH2D1A, SH2D1B, SH3BP2, SHC1, SHC2, SHC3, SHC4, SKIC2, SLC10A2, SLC11A1, SLC22A17, SLC29A3, SLC40A1, SLIT1, SLIT2, SLPI, SLURP1, SOCS1, SOCS3, SOD1, SORT1, SOS1, SOS2, SP1, SPAG11A, SPAG11B, SPINK5, SPP1, SRC, SST, SSTR1, SSTR2, SSTR5, STAB2, STAT1, STAT3, STC1, STC2, STING1, SYK, SYTL1, TAC1, TACR1, TAFA1, TAFA2, TAFA3, TAFA4, TAFA5, TANK, TAP1, TAP2, TAPBP, TAPBPL, TBK1, TCF7L2, TCHHL1, TEC, TEK, TFR2, TFRC, TG, TGFA, TGFB1, TGFB2, TGFB3, TGFBR1, TGFBR2, TGFBR3, THBS1, THPO, THRA, THRB, TIE1, TINAGL1, TK2, TKFC, TLR1, TLR2, TLR3, TLR4, TLR7, TLR8, TMPRSS6, TMSB10, TMSB15A, TMSB15B, TMSB4X, TMSB4Y, TNC, TNF, TNFAIP3, TNFRSF10A, TNFRSF10B, TNFRSF10C, TNFRSF10D, TNFRSF11A, TNFRSF11B, TNFRSF12A, TNFRSF13B, TNFRSF13C, TNFRSF14, TNFRSF17, TNFRSF18, TNFRSF19, TNFRSF1A, TNFRSF1B, TNFRSF21, TNFRSF25, TNFRSF4, TNFRSF6B, TNFRSF8, TNFRSF9, TNFSF10, TNFSF11, TNFSF12, TNFSF13, TNFSF13B, TNFSF14, TNFSF15, TNFSF18, TNFSF4, TNFSF8, TNFSF9, TOR2A, TPM2, TPT1, TRAF3, TRH, TRHR, TRIM22, TRIM27, TRIM5, TRPC4AP, TSHB, TSHR, TSLP, TUBB3, TXK, TXLNA, TYK2, TYMP, TYROBP, UBR1, UBXN1, UCN, UCN2, UCN3, ULBP1, ULBP2, ULBP3, UMODL1, UNC93B1, UTS2, UTS2B, VAV1, VAV2, VAV3, VCAM1, VDR, VEGFA, VEGFB, VEGFC, VEGFD, VGF, VIM, VIP, VIPR1, VIPR2, VTN, WFDC2, WFIKKN1, WNT5A, XCL1, XCL2, XCR1, ZAP70, ZC3HAV1, ZC3HAV1L, ZYX

Column: 12967_2021_2894_MOESM2_ESM.xlsx-Table-S2-Unnamed_2
Genes (767): ABAT, ABCA1, ABCB1, ABCD1, ABHD3, ABTB1, ACADM, ACAP1, ACP5, ACTG1, ACTN4, ACTR3, ADA2, ADAM12, ADAM28, ADAM8, ADAMTS12, ADAMTS3, ADCY9, ADGRE1, ADGRE3, ADRM1, AHCYL1, AHCYL2, AHNAK, AHSA1, AICDA, AIF1, AIM2, AKNA, AKR7A3, AKT3, ALCAM, ALDH1A2, ALDH3A2, ALDH9A1, ALOX15, AMPD2, AMT, ANK1, ANKRD22, ANXA5, APOBEC3A, APOL3, AQP3, AQP9, ARHGAP10, ARHGAP15, ARHGAP25, ARL1, ASB2, ASGR1, ASGR2, ATIC, ATM, ATP10D, ATP5F1A, ATP5F1B, ATP5MG, ATP6V1A, ATP6V1B2, AXL, B3GALNT1, B3GALT2, B3GAT1, BACH2, BASP1, BBS12, BCL11B, BCL2, BCL2L1, BCL6, BIRC3, BIRC5, BLK, BMI1, BRIP1, BST1, BST2, BTN2A2, BTN3A2, BTNL8, BZW2, C1GALT1C1, C1QB, C1QC, C1orf162, C1orf54, C2CD4A, C2CD4B, C3AR1, C5AR2, C5orf15, CA2, CALD1, CAMTA1, CAPG, CAPZA1, CARD8, CASP3, CASP5, CASQ1, CAVIN2, CBX6, CCDC88A, CCL1, CCL13, CCL14, CCL18, CCL20, CCL21, CCL23, CCL26, CCL3L1, CCL3L3, CCL4, CCL5, CCNA1, CCNA2, CCNB1, CCR2, CCR5, CCR7, CCR9, CCT6B, CD101, CD109, CD14, CD151, CD160, CD180, CD19, CD1D, CD2, CD200, CD207, CD209, CD22, CD27, CD300E, CD300LB, CD300LF, CD302, CD33, CD36, CD37, CD38, CD3D, CD3E, CD3G, CD4, CD40, CD47, CD48, CD52, CD53, CD55, CD59, CD6, CD63, CD68, CD69, CD7, CD70, CD72, CD79B, CD83, CD84, CD86, CD8A, CD96, CDA, CDC25C, CDC5L, CDC7, CDH2, CDH3, CDHR1, CDK5, CDK5R1, CDKN3, CEACAM3, CEACAM8, CEBPA, CENPF, CETN3, CFHR3, CFL1, CFLAR, CFP, CHRM3, CHST12, CHST15, CLCN5, CLEC10A, CLEC17A, CLEC1A, CLEC4A, CLEC4C, CLEC5A, CLEC7A, CLEC9A, CLIC2, CLIC3, CLTB, CMA1, CMKLR1, CNPY3, CNPY4, CNR1, CNR2, COL23A1, COL4A1, COL4A4, COL5A3, COX7A2L, CPA3, CPM, CR2, CREB1, CREB3L4, CREB5, CRTAM, CRTC2, CRTC3, CRYBB1, CSE1L, CSF1, CSF1R, CSF2, CSF2RA, CSF3R, CSNK2A2, CSRP2, CSTA, CSTB, CTBS, CTPS1, CTSD, CTSG, CTSS, CTSZ, CXCL1, CXCR1, CXCR2, CXCR4, CXCR6, CYBB, CYLD, CYP27A1, CYP27B1, CYRIA, CYTH1, DAB1, DAB2, DACH1, DAPK1, DAPK2, DAPP1, DARS1, DAXX, DAZAP2, DBNL, DCAF12, DDX17, DDX55, DEPDC5, DGKH, DHFR, DLC1, DLEU7, DLL4, DNAJC12, DOC2B, DOCK9, DPP4, DPYD, DRC2, DUSP14, DUSP2, DUSP6, DYNLL1, DYRK2, EGR3, EIF1, EIF3M, EIF4A1, ELMO2, ELMOD3, EMP1, EMP3, ENC1, ENG, ENPP1, ENTPD5, ERBB3, ESCO2, ETS1, EVI5, EXO1, EXOC6, EXOSC9, EZH2, F11R, F12, F13A1, FABP1, FABP5, FADD, FASLG, FBXO30, FCAR, FCER1A, FCER1G, FCGR1A, FCGR2A, FCGR2B, FCGR2C, FCGR3A, FCGR3B, FCN1, FCRL1, FCRL2, FCRL3, FCRL4, FCRL5, FCRL6, FCRLA, FERMT3, FES, FFAR2, FGF18, FGF2, FGF7, FKBP4, FLT3LG, FN1, FOSB, FOSL1, FOXP3, FPR1, FPR2, FRAT2, FRMD4A, FST, FSTL1, FTL, FUCA1, FURIN, FUT4, FUT5, FYN, FZD2, FZR1, GAB3, GABARAP, GASK1B, GATA2, GATA3, GATM, GBP3, GDE1, GEMIN6, GFPT2, GIPR, GLIPR1, GLS2, GLUD1, GM2A, GMPR, GNAI1, GNG7, GNLY, GPR137B, GPR18, GPR183, GPR25, GPR27, GPR65, GPRC5C, GPSM3, GPT2, GPX1, GRB2, GREM2, GRIN1, GSS, GSTA4, GUSB, GZMA, GZMH, GZMK, GZMM, HAL, HAPLN3, HAVCR1, HDAC9, HDC, HDGFL2, HELLS, HEY1, HIGD1A, HIVEP2, HK3, HLA-DMB, HLA-DOB, HLA-DPA1, HLA-DPB1, HLA-DQA1, HLA-DQA2, HLA-E, HNMT, HOXA1, HRH1, HS2ST1, HS3ST1, HSD11B1, HSPA4, HSPA6, HSPB6, HTR2B, HUNK, HVCN1, IARS1, ICAM2, ICAM3, IDH3A, IFI16, IFITM2, IFT80, IGF1, IGF2, IGFBP5, IGSF6, IKZF1, IL10RB, IL12A, IL17A, IL17C, IL17F, IL17RA, IL17RC, IL17RE, IL18BP, IL1RN, IL21R, IL23A, IL26, IL2RB, IL32, IL34, IL3RA, IL4R, IL5RA, ILDR1, INKA2, INPP5F, IRAG2, IRF1, ISM2, ITGA2B, ITGA4, ITGA9, ITGAL, ITGAM, ITGB1, ITGB2, ITGB4, ITIH2, ITK, IVNS1ABP, KANK2, KDM4C, KIF11, KIR2DL1, KIR2DL2, KIR2DL3, KIR2DS1, KIR2DS2, KIR2DS4, KIR2DS5, KIR3DL1, KIR3DL2, KIRREL3, KLF5, KLHL21, KLHL7, KLRC1, KLRF1, KLRG1, KNTC1, KRT23, KRT80, KRT86, L1CAM, LAIR2, LAMC1, LAMP2, LAMP3, LCK, LCORL, LDB3, LGALS1, LGMN, LILRA5, LILRB5, LIME1, LIPA, LMNB1, LONRF3, LRP1, LRRC32, LRRC42, LSP1, LST1, LTC4S, LTK, MAGED1, MAK, MAN1B1, MAPK7, MARCKSL1, MARCO, MBP, MC5R, MDH1, METRNL, METTL21A, MFAP3L, MGAM, MICA, MICAL3, MICB, MINPP1, MLST8, MMD, MMP12, MMP15, MMP25, MNDA, MOCOS, MPL, MPZL1, MRC1, MS4A1, MS4A2, MS4A6A, MSRB1, MYC, MYL6B, NAA16, NCAM1, NCF1, NCOA4, NCR1, NCR2, NDUFB9, NEFL, NFATC2IP, NFKBIA, NIBAN3, NKG7, NME8, NOL11, NOS2, NOTCH3, NPL, NR4A3, NRP1, NRP2, NTRK1, NUCB2, NUF2, OFD1, OGT, OSBPL1A, P2RX5, P2RY10, P2RY14, PARVG, PDCD1, PDCD1LG2, PDCD6, PDE4B, PDE6C, PDGFRL, PDIA4, PDPN, PELO, PGGHG, PHLDA1, PHRF1, PIK3IP1, PILRA, PKD2L2, PKM, PLA2G4A, PLAU, PLEK, PNOC, PNPLA6, PORCN, PQBP1, PRC1, PRDX1, PROK2, PRSS23, PSAP, PSAT1, PSMC4, PTGDR2, PTGER2, PTGES2, PTGIR, PTGS1, PTGS2, PTRH2, RAB1A, RAB27B, RAB38, RAE1, RAET1E, RALB, RARA, RBMS3, RCSD1, RDX, REPS1, RETNLB, RETREG1, RGS1, RGS16, RHOA, RNASE2, RNASE3, RNF125, RNF128, RNF141, RPL37A, RPS24, RPS7, RPS9, RRAGD, RRP12, RTKN2, RUBCN, RUNX2, RYR1, S100A12, S100A4, S100A8, S100A9, SAMSN1, SAV1, SCG2, SDCBP, SEC14L1, SELE, SELL, SELP, SERTAD2, SETD7, SFXN3, SH2D6, SH3KBP1, SIGLEC1, SIGLEC10, SIGLEC14, SIGLEC5, SIGLEC6, SIGLEC7, SIGLEC8, SIGLEC9, SIK1, SIRPA, SIRPG, SIT1, SKAP1, SLA, SLAMF9, SLC15A3, SLC18A2, SLC25A37, SLC35B3, SLC6A4, SLC7A7, SMAD4, SMCO4, SNURF, SORL1, SOX5, SP100, SPCS3, SPIB, SPP1, SRA1, ST3GAL6, ST8SIA4, STAB1, STAC, STAP1, STAT5A, STAT5B, STEAP4, STX4, SYNM, TACSTD2, TAGAP, TAL1, TBX21, TCL1A, TEX264, TFEC, THBD, THUMPD2, TIGIT, TIMM13, TIPIN, TLR8, TLR9, TMBIM6, TMED2, TMPRSS3, TNFAIP2, TNFRSF10C, TNFRSF11A, TNFRSF17, TNFRSF1A, TNFRSF6B, TNFSF14, TNIP2, TOGARAM2, TOX4, TPK1, TRADD, TRAF1, TRAF3IP2, TRAT1, TREM1, TREM2, TREML1, TREML4, TRIB2, TSLP, TXNIP, TYRO3, UBA52, UBASH3A, UBD, ULBP1, UPK3A, UPP1, UQCRB, USP9Y, VCAM1, VIM, VNN1, VNN2, WIPF1, WNT5B, XPO6, XRCC6, YBX2, ZAP70, ZCCHC2, ZCRB1, ZEB2

Column: 12967_2021_2894_MOESM2_ESM.xlsx-Table-S2-Unnamed_4
Genes (521): A2M, ABCB4, ABCC4, ABCG2, ABHD2, ABT1, ACACB, ACVRL1, ADARB1, ADCY1, ADCY4, ADCYAP1, ADGRA2, ADGRE1, ADGRF5, ADGRL4, AHI1, AKT3, ALDH1B1, ALPL, ANK1, ANOS1, ANP32B, APBA2, APBB2, APLNR, APOD, APOE, APOL3, AQP3, ARHGAP8, ASF1A, ATF2, ATF7IP, ATG7, ATL2, ATM, ATP9A, B2M, B3GAT1, BACH2, BATF, BCAT1, BCL11A, BCL11B, BCL2, BIRC5, BLK, BLNK, BLVRB, BORA, BST1, BST2, BTG3, CALB2, CALCRL, CAMLG, CARD9, CASP8, CAT, CCL1, CCL13, CCL17, CCL22, CCL4, CCL7, CCR2, CCR3, CCR9, CD101, CD160, CD163, CD19, CD1A, CD1B, CD1C, CD1E, CD2, CD209, CD28, CD38, CD3D, CD3E, CD3G, CD6, CD68, CD70, CD72, CD84, CD8A, CD8B, CD93, CD96, CDC14A, CDC25C, CDC5L, CDC7, CDH5, CDK5R1, CDKN2AIP, CEACAM3, CEACAM8, CENPF, CEP68, CH25H, CHGB, CHI3L1, CHI3L2, CHIT1, CLC, CLEC10A, CLEC14A, CLEC3B, CLEC5A, CMA1, CNRIP1, COCH, COL15A1, COL8A2, COLEC12, CPA3, CR2, CREB5, CREBZF, CRISPLD2, CSF1R, CSF2, CSF3R, CTLA4, CTNS, CTSG, CTSK, CTSW, CXCL13, CXCL5, CXCR2, CXCR5, CXCR6, CYBB, CYLD, CYP4F3, CYSLTR2, DCSTAMP, DDX17, DDX50, DGKI, DHFR, DNAJB1, DNASE2B, DOCK9, DOK5, DPP4, DTNB, DUSP2, DUSP4, DUSP5, DYSF, EBF1, EBI3, ECSCR, EDNRB, EGFL6, ELANE, ELAPOR1, EMCN, EMP1, ENG, EPN2, ESAM, EVI5, EWSR1, EZR, F13A1, FABP4, FAM111A, FCAR, FCGR3B, FCRL2, FDX1, FEZ1, FGF18, FLI1, FLT3LG, FN1, FOXJ1, FOXP1, FOXP3, FPR1, FPR2, FRYL, FUT5, FYB1, FZD2, FZR1, G0S2, GADD45A, GAGE2A, GALC, GATA2, GATA3, GDPD5, GGT1, GIMAP5, GIMAP8, GLDC, GM2A, GNG11, GNG7, GNLY, GOLGA8A, GPC4, GSTA4, GSTT1, GTF3C1, GUCA1A, GZMA, GZMB, GZMH, GZMM, H1-2, H4C12, HAUS3, HBEGF, HDC, HELLS, HES1, HEY1, HLA-A, HLA-B, HLA-C, HLA-DOB, HLA-DQA1, HNRNPH1, HPGD, HPGDS, HPSE, HRH4, HS3ST2, HSD11B1, ICA1, ICOS, IDO1, IFNG, IFT38, IGFBP5, IGL, IL12RB2, IL17A, IL17RA, IL21R, IL22, IL26, IL3RA, IL5RA, INPP4B, ITGA9, ITM2A, JAM2, KANK2, KAT6A, KBTBD11, KCNH2, KCNJ15, KCNK5, KDR, KIR2DL3, KIR2DS1, KIR2DS2, KIR2DS5, KIR3DL1, KIR3DL2, KIR3DL3, KIR3DS1, KIT, KLF12, KLF9, KLRB1, KLRD1, KLRF1, KLRK1, KMT2A, LAIR2, LAMP3, LCK, LDB2, LDB3, LDLRAD4, LEPROTL1, LILRB2, LIMA1, LIME1, LMAN2L, LPCAT4, LRBA, LRP8, LRRC32, LRRN3, LTA, LTK, MADD, MAF, MAGEH1, MAOB, MAP3K1, MAPRE3, MARCO, MB, MCM3AP, ME1, MEF2C, MEFV, MGAM, MICAL2, MICAL3, MLPH, MME, MMP12, MPO, MPPED1, MRC2, MRTFB, MS4A1, MS4A2, MS4A4A, MS4A6A, MSR1, MUC3B, MYCT1, MYO15B, MYO6, MYO7A, NAP1L4, NCALD, NCOR2, NCR1, NEFL, NEIL3, NFATC3, NFATC4, NKG7, NPR1, NR0B1, NUDT9, NUP107, OAS3, OSBPL10, PASK, PCM1, PCNX1, PCOLCE2, PDCD1, PDE4B, PDGFD, PDLIM4, PDXK, PECAM1, PF4, PHC3, PHEX, PHF10, PLA2G6, PLVAP, PMCH, PMEPA1, PNOC, POLR2J2, POMT1, PPARG, PPFIBP2, PPM1H, PPP1R2, PPP2R5C, PPP4R3A, PREP, PRF1, PRG2, PRKCQ, PRR5, PRX, PSMD4, PSPC1, PTGDR2, PTGDS, PTGIS, PTGS1, PTPN13, PTPRB, PVALB, QRSL1, RAI14, RAP1GAP, RBM3, RCOR3, REPS1, RGS5, RHOJ, RNASE2, ROBO4, RORA, RORC, RPA1, RPP38, RRAD, RRP12, RUNX3, S100A12, S1PR1, S1PR5, SCARB2, SCG2, SCG5, SCN3A, SEC24C, SF1, SGCB, SGMS1, SH2D1A, SH3TC1, SIAH1, SIGIRR, SIGLEC5, SIGLEC6, SIRPG, SKAP1, SLC15A2, SLC16A7, SLC18A2, SLC22A4, SLC24A3, SLC25A12, SLC25A37, SLC26A6, SLC30A5, SLC39A14, SLC7A10, SLC7A6, SLC7A8, SMAD1, SMAD2, SMPD3, SNRPD1, SNRPN, SPARCL1, SPIB, SPN, SPON2, SRSF10, SRSF7, ST3GAL1, ST8SIA1, STK39, STX16, SULT1C2, SYNGR3, SYNJ1, SYT17, TACSTD2, TAL1, TAP1, TAP2, TAPBP, TARP, TBC1D5, TBCC, TBCD, TBXA2R, TCL1A, TCTN2, TECPR2, TEK, TGIF1, THADA, THBS1, THBS4, THUMPD1, TIE1, TIMM8A, TINAGL1, TIPARP, TKTL1, TLE5, TM4SF18, TMC6, TMEM259, TNFRSF10C, TNFRSF17, TOX, TPSAB1, TPSB2, TRA, TRAF3IP3, TRAPPC9, TRAT1, TRD, TRMO, TRPV6, TSC22D3, TSHR, TXK, UBE2L3, USP9Y, VAMP2, VASH1, VWA5A, VWF, WDHD1, XCL1, XCL2, YME1L1, ZBTB16, ZBTB32, ZEB1, ZFP36L2, ZNF205, ZNF22, ZNF423, ZNF528, ZNF609, ZNF747, ZNF764, ZNF91

Column: 12967_2021_2894_MOESM2_ESM.xlsx-Table-S2-Unnamed_6
Genes (468): ABCB4, ABCC4, ABCG2, ABHD2, ABT1, ACACB, ADARB1, ADCY1, ADCYAP1, ADGRE1, AHI1, AKT3, ALDH1B1, ALPL, ANK1, ANOS1, ANP32B, APBA2, APBB2, APOD, APOE, APOL3, AQP3, ARHGAP8, ASF1A, ATF2, ATF7IP, ATG7, ATL2, ATM, ATP9A, B3GAT1, BACH2, BATF, BCAT1, BCL11A, BCL11B, BCL2, BIRC5, BLK, BLNK, BLVRB, BORA, BST1, BST2, BTG3, CALB2, CAMLG, CARD9, CASP8, CAT, CCL1, CCL13, CCL17, CCL22, CCL4, CCL7, CCR2, CCR3, CCR9, CD101, CD160, CD163, CD19, CD1A, CD1B, CD1C, CD1E, CD2, CD209, CD28, CD38, CD3D, CD3E, CD3G, CD6, CD68, CD70, CD72, CD84, CD8A, CD8B, CD93, CD96, CDC14A, CDC25C, CDC5L, CDC7, CDH5, CDK5R1, CDKN2AIP, CEACAM3, CEACAM8, CENPF, CEP68, CH25H, CHGB, CHI3L1, CHI3L2, CHIT1, CLC, CLEC10A, CLEC5A, CMA1, COCH, COL8A2, COLEC12, CPA3, CR2, CREB5, CREBZF, CRISPLD2, CSF1R, CSF2, CSF3R, CTLA4, CTNS, CTSG, CTSK, CTSW, CXCL13, CXCL5, CXCR2, CXCR5, CXCR6, CYBB, CYLD, CYP4F3, CYSLTR2, DCSTAMP, DDX17, DDX50, DGKI, DHFR, DNAJB1, DNASE2B, DOCK9, DOK5, DPP4, DTNB, DUSP2, DUSP4, DUSP5, DYSF, EBI3, EGFL6, ELANE, ELAPOR1, EMP1, EPN2, EVI5, EWSR1, EZR, F13A1, FABP4, FAM111A, FCAR, FCGR3B, FCRL2, FDX1, FEZ1, FGF18, FLI1, FLT3LG, FN1, FOXJ1, FOXP1, FOXP3, FPR1, FPR2, FRYL, FUT5, FYB1, FZD2, FZR1, G0S2, GADD45A, GALC, GATA2, GATA3, GDPD5, GGT1, GIMAP5, GLDC, GM2A, GNE, GNG7, GNLY, GOLGA8A, GPC4, GSTA4, GSTT1, GTF3C1, GUCA1A, GZMA, GZMB, GZMH, GZMM, H1-2, H4C12, HAUS3, HBEGF, HDC, HELLS, HES1, HEY1, HNRNPH1, HPGD, HPSE, HRH4, HS3ST2, HSD11B1, ICA1, ICOS, IDO1, IFNG, IFT38, IGFBP5, IGL, IL12RB2, IL17A, IL17RA, IL21R, IL22, IL26, IL3RA, IL5RA, INPP4B, ITM2A, KAT6A, KBTBD11, KCNH2, KCNJ15, KCNK5, KIR2DL3, KIR2DS1, KIR2DS2, KIR2DS5, KIR3DL1, KIR3DL2, KIR3DL3, KIR3DS1, KIT, KLF12, KLF9, KLRB1, KLRD1, KLRF1, KLRK1, KMT2A, LAIR2, LAMP3, LCK, LDB3, LDLRAD4, LEPROTL1, LILRB2, LIMA1, LIME1, LMAN2L, LRBA, LRP8, LRRN3, LTA, LTK, MADD, MAF, MAGEH1, MAOB, MAP3K1, MAPRE3, MARCO, MB, MCM3AP, ME1, MEF2C, MEFV, MGAM, MICAL2, MICAL3, MLPH, MME, MMP12, MPO, MPPED1, MRC2, MRTFB, MS4A1, MS4A2, MS4A4A, MS4A6A, MSR1, MUC3B, MYO15B, MYO6, MYO7A, NAP1L4, NCALD, NCR1, NEFL, NEIL3, NFATC3, NFATC4, NKG7, NPR1, NR0B1, NUDT9, NUP107, OAS3, OSBPL10, PASK, PCM1, PCNX1, PCOLCE2, PDCD1, PDE4B, PDLIM4, PDPN, PF4, PHC3, PHEX, PHF10, PLA2G6, PMCH, PMEPA1, PNOC, POLR2J2, POMT1, PPARG, PPFIBP2, PPM1H, PPP1R2, PPP2R5C, PPP4R3A, PREP, PRF1, PRG2, PRKCQ, PRPF31, PRR5, PRX, PSMD4, PSPC1, PTGDR2, PTGDS, PTGIS, PTGS1, PTPN13, PVALB, QRSL1, RAI14, RAP1GAP, RBM3, RCOR3, REPS1, RNASE2, RORA, RORC, RPA1, RPP38, RRAD, RRP12, RUNX3, S100A12, S1PR5, SCARB2, SCG2, SCG5, SCN3A, SEC24C, SF1, SGCB, SGMS1, SH2D1A, SH3TC1, SIAH1, SIGIRR, SIGLEC5, SIGLEC6, SIRPG, SKAP1, SLC15A2, SLC16A7, SLC18A2, SLC22A4, SLC24A3, SLC25A12, SLC25A37, SLC26A6, SLC30A5, SLC7A10, SLC7A6, SLC7A8, SMAD1, SMAD2, SMPD3, SNRPD1, SNRPN, SPIB, SPN, SPON2, SRSF10, SRSF7, ST3GAL1, ST8SIA1, STK39, STX16, SULT1C2, SYNGR3, SYNJ1, SYT17, TACSTD2, TAL1, TARP, TBC1D5, TBCC, TBCD, TBXA2R, TCL1A, TCTN2, TECPR2, TGIF1, THADA, THBS1, THBS4, THUMPD1, TIMM8A, TINAGL1, TIPARP, TKTL1, TLE5, TMC6, TMEM259, TNFRSF10C, TNFRSF17, TOX, TPSAB1, TPSB2, TRA, TRAF3IP3, TRAPPC9, TRAT1, TRD, TRMO, TSC22D3, TSHR, TXK, UBE2L3, USP9Y, VAMP2, VASH1, VEGFC, VEGFD, VWA5A, WDHD1, XCL1, XCL2, ZBTB16, ZBTB32, ZEB1, ZFP36L2, ZNF205, ZNF22, ZNF528, ZNF609, ZNF747, ZNF764, ZNF91

Column: 12967_2021_2894_MOESM2_ESM.xlsx-Table-S2-Unnamed_8
Genes (261): ABCA8, ACACB, ACKR1, ACTG2, ADAMDEC1, ADAMTS5, ADH1B, ADIPOQ, AIM2, AKR1C2, ANK2, AOC3, APOD, ASPA, BANK1, BCL11B, BCL2A1, BHMT2, BIRC3, BTN3A3, C6, C7, CAV2, CCDC69, CCL13, CCL18, CCL19, CCL5, CCL8, CCN5, CCR2, CCR7, CD19, CD2, CD247, CD27, CD36, CD37, CD38, CD3G, CD52, CD69, CD7, CD79A, CD86, CD8A, CD8B, CD96, CDO1, CFD, CH25H, CHL1, CHRDL1, CIDEA, CIDEC, CLDN5, CLDN8, CLEC7A, CMA1, CNN1, COL17A1, CRTAM, CTSC, CTSS, CTSW, CXCL10, CXCL11, CXCL13, CXCL2, CXCL9, CXCR6, CYBB, CYTIP, DDX60, DOCK10, DOCK2, DPT, EDNRB, EGR3, ELN, EVI2B, FABP4, FCER1A, FCN1, FHL1, FLI1, FMO2, FOSB, FXYD1, FYB1, GBP1, GHR, GIMAP6, GNLY, GPC3, GPD1, GPR171, GPR18, GSPT2, GYG2, GZMA, GZMB, GZMH, GZMK, HERC5, HERC6, HLF, HOXA10, HOXA5, HOXA7, HOXA9, HTR2B, ICOS, IDO1, IFI27, IFI44, IFI44L, IFI6, IFIH1, IFIT1, IFIT2, IFIT3, IFNG, IGF1, IGSF6, IL15, IL21R, IL2RB, IL2RG, IL32, IL33, IL6, IL7R, IPCEF1, IRAG2, IRF1, ISG15, ISG20, ITGA4, ITGA7, ITK, ITM2A, JAM2, JCHAIN, KLRB1, KLRK1, LAG3, LAMA2, LAMP3, LAX1, LCK, LEP, LGALS2, LILRB2, LPL, LTB, LYN, LYVE1, MAB21L1, MAOA, MATN2, MECOM, MEOX1, MEOX2, MFAP4, MME, MMRN2, MS4A1, MT1M, MX1, MYH11, NCF4, NFIB, NKG7, NPL, NTRK2, OAS1, OAS2, OAS3, OASL, OGN, OPRPN, OXTR, P2RY14, PCK1, PCOLCE2, PDE1A, PDE2A, PDGFD, PDK4, PID1, PIM2, PLA2G2A, PLA2G7, PLAC8, PLCL2, PLIN1, POU2AF1, PPARG, PPP1R16B, PPP1R1A, PRF1, PRKCB, PROS1, PSMB9, PSTPIP1, PTGDS, PTN, PTPN7, PTPRC, PTPRCAP, RBMS3, RBP4, RERGL, RHOF, RIGI, RIPOR2, RSAD2, RTP4, RUNX3, S100B, SAMD9, SAMSN1, SEL1L3, SELL, SEMA3G, SEMA4D, SH2D1A, SIRPG, SLAMF1, SLAMF7, SLAMF8, SOCS2, SORBS1, SP140, SPRY2, STAP1, STAT1, TAC1, TAP1, TCIM, TCL1A, TESC, TF, TFEC, TGFBR3, THBS4, TIMP4, TNFRSF17, TNFRSF1B, TRAF3IP3, TRAT1, TSPAN7, UBASH3A, UBD, VEGFD, VNN2, WARS1, WIF1, ZBED2, ZBTB16

Column: 12967_2021_2894_MOESM2_ESM.xlsx-Table-S5-Table-S5_The_mutation_frequencies_of_45_driver_genes_of_cervical_SCC_between_sub1_and_sub2
Genes (45): AKT1, ARID1A, B2M, BAP1, CASP8, CBFA2T3, CDK12, CLIP1, COL1A1, EIF3E, EP300, ERBB2, ERBB3, FAS, FAT1, FBXW7, HLA-A, HLA-B, IFNGR1, KLF5, KMT2C, KMT2D, KRAS, LATS1, MAP3K1, MAPK1, MED12, NF2, NFE2L2, NOTCH1, NSD1, PBRM1, PIK3CA, POLE, POLQ, PTEN, RB1, SIRPA, SMAD4, SPEN, SRSF2, STIL, STK11, TGFBR2, TP53

Column: 12967_2021_2894_MOESM2_ESM.xlsx-Table-S6-Unnamed_1
Genes (82): ACTN1, ADSS1, AHNAK2, AKR1C1, AKR1C2, ALPK2, ATP2A3, BCL2, BPIFA3, CCR7, CD2, CD28, CD3E, CD6, CD96, CEACAM5, CHRNA1, CYP11B1, DNAJC6, DSG2, EEF1A2, FABP7, FCRL5, FOXR2, G0S2, GATA3, GDF5, GIMAP7, GPR174, HDGFL1, HILPDA, HSD3B1, IDO1, IRF4, ITM2A, KCNQ2, KLF17, KNCN, LMO4, MAGEA11, MT2A, MUC4, MZB1, NALCN, NEUROD1, NEUROD4, NLRC3, OBP2A, OR10A3, OVCH2, PADI6, PCDHGB3, PLAC8, PLEKHG7, PLK2, PPP4R4, PTPN22, PYGL, RAB6C, ROPN1, S100A10, SLC15A2, SLC16A2, SLC22A13, SLC22A2, SLC2A1, SMYD1, SNAI1, ST6GAL1, SYCP2L, TANC2, TBC1D10C, TMEM52B, TRIB2, TRIM6, TUBB3, UBASH3A, UNC79, WFDC3, ZAP70, ZNF284, ZNF285

Column: 12967_2021_2894_MOESM2_ESM.xlsx-Table-S7-Table-S7_23-mRNA_signature_related_to_cervical_SCC_subtypes
Genes (23): AKR1C1, ATP2A3, BIRC5, CA9, CCL19, CCR7, CD28, CD3E, FCRL5, ICOS, IL2RB, IRF4, ITK, ITM2A, MGAT5B, MS4A1, SFRP1, SPN, SPOCK2, TCHHL1, TRAT1, UBASH3A, ZAP70
